Paper: PMC5346733
Gene lists read by software from the paper's tables and supplementary files (Rummagene). Names were converted to human gene symbols, whatever the organism studied; row order is not kept.

Column: oncotarget-07-79526-s002.docx-1-Gene
Caption: were profiled by Fluidigm Technology, using an allele-specific test covering 13 genes (150 mutations, **Supplementary Table 1**)
Genes (5): BRAF, EGFR, KRAS, NRAS, PIK3CA

Column: oncotarget-07-79526-s002.docx-2-Gene
Caption: were profiled by Fluidigm Technology, using an allele-specific test covering 13 genes (150 mutations, **Supplementary Table 1**)
Genes (9): AKT1, ERBB2, FLT3, HRAS, JAK2, KIT, MET, MYD88, NRAS
